Gene lists read by software from the paper's tables and supplementary files (Rummagene). Names were converted to human gene symbols, whatever the organism studied; row order is not kept.

Genes (11): HACE1, HECTD3, HUWE1, ITCH, NEDD4, NEDD4L, SMURF1, UBE3C, UBR5, WWP1, WWP2
Column: pore-29-1610931.nxml--E3
Caption: on the roles of NEDD4 subfamily and other HECT E3 ligases in GC development (**Table 1**)  HECT E3 ligases in human gastric cancerNEDD4NEDD4LITCHWWP1WWP2SMURF1HUWE1HACE1UBR5UBE3CHECTD3

Paper: PMC9941164
